Gene lists read by software from the paper's tables and supplementary files (Rummagene). Names were converted to human gene symbols, whatever the organism studied; row order is not kept.

Genes (7): ARG1 HGF IL10 IL6 PADI2 TUBB VEGFA
Column: 13567_2025_1632_MOESM3_ESM.xlsx-Sheet1-Primers_of_related_genes

Genes (961): ABCA2 ABCB6 ABCD2 ABTB2 ACCS ACOT7 ACTN2 ADAM28 ADAM8 ADAMDEC1 ADGRA2 ADORA2B ADRB2 ADRM1 AGPS AHCTF1 AIFM2 AK5 AK6 AKAP11 AKAP5 AKAP9 AKR1C3 ALAS1 ALDOA ALG9 ALMS1 ALPK1 ALPL AMER1 ANGPT1 ANK3 ANKRD13B ANKRD61 ANO8 ANTKMT AOC3 AP2A2 AP5M1 APC APPL1 AQP9 AREG ARF5 ARHGAP10 ARHGAP29 ARHGAP5 ARHGDIA ARHGEF12 ARID4A ARID4B ARID5A ARID5B ARL5A ARL5B ARL6IP4 ARSK ASCC1 ASPSCR1 ASXL2 ATG2B ATM ATOSA ATP13A2 ATP6V0C ATP6V0D1 ATP6V1G3 ATRX ATXN3 AVL9 B4GALNT1 BAG3 BATF3 BAZ2A BAZ2B BBLN BBS10 BCAP31 BCKDHA BCL7C BDP1 BICD1 BMP1 BMP2K BMPR2 BNIP3 BOD1L1 BOP1 BPIFA1 BRI3 BRWD3 BTBD8 BTG2 BUB1B C2CD5 C9orf72 CAB39L CABCOCO1 CABLES1 CACNA2D4 CAPN2 CARF CASP8AP2 CATSPERG CBR4 CCDC167 CCDC61 CCDC8 CCL22 CCL7 CCN3 CCP110 CCPG1 CCR7 CD151 CD300E CD300H CD44 CD84 CDC27 CDH17 CDK2AP2 CDKN1A CDS1 CDT1 CEP120 CEP162 CEP170 CEP192 CEP290 CEP70 CERKL CFAP20DC CFAP58 CGNL1 CHD1 CHD8 CHD9 CHST12 CHST13 CIB3 CISH CLCA2 CLDN15 CLEC3B CLEC4D CLIC4 CLTB CLUH CLVS2 CMTR2 CMYA5 CNOT6 CNOT7 COQ8A CP CPEB3 CPED1 CPLANE1 CPM CPNE2 CPT1A CREB3 CREB3L2 CREBL2 CREM CRIM1 CRIP2 CRYBB1 CRYBG3 CSF1 CSRNP1 CSTF3 CTCF CTSD CWC22 DCLRE1A DCLRE1C DCP2 DDIT4 DDX3X DENND2A DENND6A DGCR6L DGKE DHCR24 DIDO1 DLG4 DMTF1 DMXL1 DNAI7 DNAJB13 DNAJB14 DNAJC6 DNAL1 DNLZ DOHH DOT1L DPM3 DPP8 DPY19L4 DR1 DUOX2 DUOXA2 DUSP14 DUSP16 DUSP5 DYNC2H1 E2F1 EBF4 EDF1 EEFSEC EGFR EGR1 EGR2 EGR3 EGR4 EHF EIF4EBP1 EIF5A2 ELOB EMP1 EMP3 EMSY ENG ENTREP1 EP300 EPHX1 ERCC4 ERMP1 ERO1B ESCO1 EXOSC6 FADS6 FAM13B FAM199X FAM234B FANCM FARP1 FARP2 FBLN2 FBN2 FBXL3 FBXO30 FCHO2 FDPS FDX2 FER1L5 FGFR1OP2 FICD FILIP1L FKBP9 FMO5 FMR1 FN1 FNBP1L FOS FOSB FOXD1 FOXO1 FOXO3 FPGS FRMD4A FRMD4B FRMPD2 FRS2 FRYL FSCN1 FSD1L FUS FUT7 G2E3 G6PC3 GADD45B GADD45G GALNT12 GALNT4 GAPDH GARRE1 GASK1B GATD1 GCAT GCFC2 GCHFR GCNT1 GEN1 GIMAP8 GIT1 GLA GLIPR2 GLRX5 GNAT2 GNB1L GOLGA4 GOLPH3L GPAA1 GPATCH2L GPCPD1 GPR155 GPR34 GPT GPX1 GPX3 GRAMD1C GRB10 GRHL2 GRINA GRPEL1 GSN GTF2A1 GTF3C3 GTF3C4 GTPBP6 GUK1 GYG1 H1-5 H1-6 HAVCR2 HBB HEATR5B HERC4 HEXIM1 HINT1 HLF HLX HMOX2 HOMER2 HOOK1 HPS5 HSF1 HSPB8 HSPBP1 HYCC2 ICE2 ID2 IDS IER3 IFT74 IFT88 IGFALS IGSF8 IKZF2 IL10 IL23A IL6ST ING1 INHBA INTS6 IRAK1 IRAK2 IREB2 IRF4 ISG20L2 ITGA4 ITM2C ITPKC ITPRID2 ITSN2 JMJD6 JRKL JUN KANK4 KANSL1L KCNA3 KCNJ14 KCNK9 KCNQ4 KDM7A KIF21A KIF27 KIF3B KIF5B KIFC3 KLF12 KLF5 KLF6 KLHL24 KLHL25 KLHL28 KLHL6 KMO KMT2A KPNA5 KRIT1 LACC1 LATS1 LCORL LEMD3 LGALS1 LKAAEAR1 LPCAT3 LRIF1 LRP12 LRRC40 LRRC58 LRTM2 LSS LTF LTN1 LZTS1 MACROD1 MAD2L2 MAGI3 MAK MALSU1 MANBAL MANF MAP2 MAP2K3 MAP3K1 MAP3K13 MARCHF5 MARF1 MARVELD1 MBOAT7 MBTD1 MCL1 MCRIP2 MCRS1 MED13 METRNL METTL24 METTL25 MEX3A MGA MIB1 MICOS10 MID2 MIEF2 MIGA1 MLF1 MLKL MLLT3 MMP25 MMP9 MOCOS MOCS3 MPC1 MPHOSPH9 MPV17L2 MRPL13 MRPL14 MRPL21 MRPL23 MRPL27 MRPL28 MRPL40 MRPL41 MRPS2 MSH2 MSMO1 MSRA MTERF1 MTUS2 MVD MVK MYEF2 MYLK MYSM1 MZT2B N4BP2 NAXE NBEAL1 NCAPH2 NCOA7 NDUFA13 NDUFAF8 NDUFS7 NDUFS8 NEB NEDD4 NEDD9 NEXMIF NFE2L3 NFIA NFIL3 NFKB2 NFKBIB NFKBIE NFXL1 NHSL1 NIN NINJ2 NIPSNAP1 NKG7 NME3 NME5 NNAT NOP56 NOPCHAP1 NPHP1 NPHP3 NR3C1 NR4A1 NR4A2 NRIP1 NUCB1 NUDT12 NUDT13 NUDT22 NUDT9 NUP58 NXT2 NYAP2 OAT ODF2L OPN3 ORAI1 ORAI2 OSM P2RX7 P3H2 PABIR3 PADI2 PAG1 PAIP2B PALM2AKAP2 PALS1 PAQR7 PARP14 PARP8 PATJ PATZ1 PBRM1 PCMTD1 PCMTD2 PCYOX1 PCYT2 PDE5A PDK4 PDLIM7 PEBP1 PECAM1 PECR PER1 PERM1 PFKFB1 PFN1 PGAP1 PGM2L1 PHC2 PHC3 PHF6 PHLPP2 PHPT1 PI4K2B PIGU PIK3CA PIKFYVE PKM PKN2 PKNOX2 PLA2R1 PLAG1 PLCD1 PLEKHJ1 PLPP3 POC1B POFUT3 POFUT4 POLB POLK POLR2A POLR2F POLR2I POLR3H POT1 PPARD PPEF2 PPFIA3 PPM1K PPM1L PPP1R10 PPP1R14B PPP1R7 PPP4R3B PRAM1 PRELID2 PRKAB1 PRKAB2 PRKAG3 PRKAR2B PRKCI PRNP PROX1 PRR14L PRRC2C PRRG3 PRUNE2 PSD3 PSMC1 PSMG4 PTAR1 PTCH1 PTGR1 PTGS1 PTPN21 PVR PYGO1 QKI QSER1 RAB11FIP2 RAB27B RAB2B RAB39A RAB8B RABAC1 RABGAP1L RAC1 RAET1E RANBP1 RASA1 RASGEF1A RASGRP1 RASGRP3 RASSF8 RBL2 RBM12B RBM15B RBM27 RBM41 RC3H2 RELB REPS2 RESF1 REV3L REX1BD REXO4 RFNG RFX5 RGMB RGS16 RHBDD3 RHOBTB3 RHOF RHPN1 RICTOR RIF1 RND1 RNF111 RNF14 RNF19A RNPEPL1 RO60 ROBO2 ROCK2 ROMO1 RPL10A RPL13 RPL18A RPL26L1 RPL39 RPL8 RPS16 RPS19 RPS19BP1 RPS2 RPS6KB2 RRP9 RSBN1L RSPRY1 RTF2 RTL8C RUFY2 S100A4 S100A5 S100A8 S100A9 SARS2 SASH1 SASS6 SCAI SCAMP1 SCAND1 SCARA3 SCD SCML1 SCN4A SCPEP1 SCRN3 SCYL2 SDC4 SDF2L1 SDHB SDR42E1 SEC11C SELENOP SELPLG SEMA4F SENP7 SEPSECS SERAC1 SERF2 SERPINE3 SERTAD1 SERTAD2 SETBP1 SETX SF3A2 SFN SFTPA1 SFTPC SFXN1 SFXN3 SGMS2 SH3BGRL3 SHOX2 SHPRH SIAH2 SIGMAR1 SIKE1 SIVA1 SLAIN1 SLC15A4 SLC25A1 SLC25A29 SLC25A4 SLC26A11 SLC26A2 SLC2A1 SLC2A10 SLC30A4 SLC30A7 SLC34A2 SLC36A4 SLC39A8 SLC3A2 SLC60A2 SLC6A8 SLC7A1 SLC7A5 SLCO2B1 SLCO4A1 SLF2 SLK SMAD1 SMARCAD1 SMG9 SNAI1 SNRK SNRNP25 SNRPA SNX27 SNX32 SNX8 SOCS1 SOCS4 SOS2 SOX10 SP3 SP4 SPICE1 SPRING1 SRD5A1 SREBF1 SREBF2 SREK1IP1 SRFBP1 SRGAP1 ST3GAL2 ST3GAL4 ST3GAL6 ST6GALNAC1 STARD4 STARD9 STAT4 STAU2 STK25 STON1 STON2 STX3 SUSD3 SYNJ1 TAGLN2 TAMALIN TAOK1 TASOR TASOR2 TBXAS1 TCF12 TCN1 TCP11L1 TCP11L2 TDG TECR TET1 TEX14 TFPI TFPI2 TGFA TGM2 THAP7 THNSL2 TIMP1 TJP3 TLR1 TLR5 TM7SF2 TMED3 TMED5 TMED8 TMEM120A TMEM132B TMEM144 TMEM147 TMEM150B TMEM158 TMEM160 TMEM170B TMEM219 TMEM229B TMEM245 TMEM35B TMEM63B TMEM71 TMEM88 TMOD3 TMPO TMPRSS2 TMSB10 TNFRSF12A TNFSF13 TNIP1 TNNT3 TOGARAM1 TOMM34 TOR4A TP53INP2 TP53RK TP63 TPCN2 TPRN TRABD TRAF4 TRAPPC1 TRAPPC8 TRDMT1 TREM1 TRIM34 TRIM4 TRIP11 TRIQK TRMT13 TRMT2A TRMT61A TSPO TSSC4 TTC33 TTC8 TTLL7 TTPAL TTYH3 TUBA4A TUBB2B TUBB4B TUFM TUT7 TXNDC16 UBE2S UBN2 UBR1 UBTD1 UBTD2 UBXN7 UEVLD UGGT1 UNC13B UNG UPP1 USF3 USP32 USP33 USP53 VASH1 VEGFA VPS13A WAPL WASF1 WASHC4 WDR27 WDR36 WDR90 WLS WSB1 WWC1 XRCC3 XRN1 YIPF7 YPEL2 ZBED5 ZBTB1 ZBTB11 ZBTB25 ZBTB33 ZBTB34 ZBTB37 ZBTB38 ZBTB4 ZBTB44 ZBTB6 ZC2HC1A ZC3H11A ZCCHC14 ZFP1 ZFP3 ZFP36 ZFYVE21 ZKSCAN1 ZKSCAN8 ZMAT3 ZMYND15 ZNF10 ZNF106 ZNF114 ZNF12 ZNF132 ZNF146 ZNF148 ZNF184 ZNF189 ZNF197 ZNF2 ZNF200 ZNF214 ZNF24 ZNF248 ZNF25 ZNF280D ZNF283 ZNF311 ZNF318 ZNF331 ZNF333 ZNF35 ZNF366 ZNF385A ZNF397 ZNF408 ZNF436 ZNF471 ZNF473 ZNF496 ZNF518A ZNF527 ZNF565 ZNF567 ZNF568 ZNF570 ZNF572 ZNF605 ZNF614 ZNF638 ZNF644 ZNF646 ZNF652 ZNF654 ZNF75A ZNF770 ZNF8 ZNF852 ZSCAN25
Column: 13567_2025_1632_MOESM4_ESM.xlsx-Sheet1-List_of_differently_expressed_genes_in_between_MO_and_control_groups

Genes (657): ALX1 ALX3 AR ARGFX ARNT ARX ASCL1 ASCL2 ATF1 ATF2 ATF3 ATF4 ATF6 ATF6B ATF7 ATOH1 ATOH7 BACH1 BACH2 BARX1 BATF3 BCL11A BCL6 BHLHA15 BHLHE22 BHLHE23 BHLHE40 BHLHE41 BSX CBFB CLOCK CREB1 CREB3 CREB3L1 CREB3L4 CREB5 CREM CRX CTCF CTCFL DLX2 DLX3 DLX4 DLX5 DLX6 DMBX1 DPRX DUXA E2F1 E2F2 E2F3 E2F4 E2F6 E2F7 E2F8 EBF1 EGR1 EGR2 EGR3 EGR4 EHF ELF1 ELF3 ELF5 ELK1 EN2 ERG ESR1 ESR2 ESRRA ESRRB ESRRG ETS1 ETS2 ETV1 ETV3 ETV4 ETV6 ETV7 FEV FEZF1 FIGLA FLI1 FLII FOS FOSB FOSL1 FOSL2 FOXA1 FOXA2 FOXC2 FOXG1 FOXH1 FOXI1 FOXJ3 FOXL1 FOXM1 FOXN2 FOXO1 FOXO3 GABPA GATA1 GATA2 GBX2 GCM1 GLI1 GLI2 GLI3 GLI4 GLIS1 GLIS2 GLIS3 GMEB1 GMEB2 GSC GSC2 GSX2 GTF3A HAND2 HES1 HES2 HES7 HESX1 HEY1 HEY2 HIC1 HINFP HMX1 HMX2 HMX3 HNF4A HNF4G HOXA1 HOXA13 HOXB13 HOXB7 HOXC10 HOXC13 HOXD13 HSF1 HSF2 HSF4 IKZF1 IKZF3 INSM1 IRF3 IRF4 IRF6 ISL1 ISX JDP2 JUN JUNB JUND KLF1 KLF10 KLF11 KLF12 KLF13 KLF14 KLF15 KLF16 KLF17 KLF2 KLF3 KLF4 KLF5 KLF6 KLF7 KLF8 KLF9 LBX1 LBX2 LCORL LEF1 LHX1 LHX2 LHX4 LHX5 LHX6 LHX8 LHX9 LIN28B LMX1A LMX1B LYL1 MAF MAFA MAFB MAFF MAFG MAFK MAZ MBD2 MEF2A MEF2B MEF2C MEF2D MESP1 MIXL1 MNX1 MSC MSGN1 MSX1 MSX2 MTF1 MXI1 MYB MYBL2 MYF5 MYF6 MYOD1 MYOG MZF1 NANOG NEUROD1 NEUROD2 NEUROG1 NEUROG2 NFAT5 NFATC1 NFATC2 NFATC3 NFATC4 NFE2 NFIA NFIB NFIC NFIX NFKB1 NFKB2 NFYA NFYB NFYC NHLH1 NHLH2 NKX2-3 NKX2-5 NKX2-8 NKX3-1 NKX3-2 NKX6-2 NOBOX NR1D1 NR1D2 NR1H4 NR1I2 NR2C1 NR2C2 NR2E1 NR2E3 NR2F1 NR2F2 NR2F6 NR3C2 NR4A1 NR4A2 NR5A1 NRF1 NRL OLIG2 OLIG3 ONECUT1 ONECUT2 ONECUT3 OSR2 OTX1 OTX2 PATZ1 PAX1 PAX2 PAX3 PAX4 PAX5 PAX6 PAX7 PAX8 PAX9 PBX1 PBX2 PBX3 PBX4 PDX1 PHOX2B PITX1 PITX2 PITX3 PKNOX1 PLAG1 PLAGL2 PMP22 POU2F2 POU2F3 POU3F1 POU3F2 POU3F4 POU4F1 POU5F1 POU6F1 POU6F2 PPARA PPARD PPARG PRDM1 PRDM4 PRDM6 PRDM9 PROP1 PROX1 PRRX1 PRRX2 PTF1A RARA RARB RARG RAX2 RBAK RBPJ REL RELA REST RFX1 RFX2 RFX3 RFX4 RFX5 RHOXF1 RORA RORB RORC RREB1 RUNX1 RUNX2 RUNX3 RXRA RXRB RXRG SALL4 SHOX SHOX2 SIX5 SMAD2 SMAD3 SNAI1 SNAI2 SNAI3 SOHLH2 SOX10 SOX12 SOX14 SOX3 SOX8 SOX9 SP1 SP2 SP3 SP4 SP5 SP8 SP9 SPI1 SPIB SPIC SREBF1 SREBF2 SRF STAT1 STAT6 TAL1 TBX1 TBX15 TBX20 TBX21 TBX3 TBX5 TCF12 TCF21 TCF3 TCF4 TCF7 TCF7L1 TCFL5 TEAD1 TEAD2 TEAD3 TEAD4 TF TFAP2A TFAP2B TFAP2C TFAP2E TFAP4 TFCP2 TFDP1 TFE3 THAP1 THAP11 THRA THRB TLX3 TP53 TP63 TP73 TWIST1 UNCX USF1 USF2 VDR VENTX VEZF1 VSX1 VSX2 WT1 XBP1 XPA YY1 YY2 ZBTB12 ZBTB14 ZBTB17 ZBTB18 ZBTB26 ZBTB33 ZBTB37 ZBTB42 ZBTB43 ZBTB45 ZBTB6 ZBTB7A ZBTB7B ZBTB7C ZEB1 ZFP1 ZFP14 ZFP42 ZFP64 ZFP69 ZFP69B ZFP82 ZFX ZIC1 ZIC2 ZIC3 ZIC4 ZIC5 ZIM2 ZKSCAN1 ZKSCAN2 ZKSCAN3 ZKSCAN5 ZNF10 ZNF100 ZNF101 ZNF114 ZNF12 ZNF121 ZNF124 ZNF132 ZNF134 ZNF135 ZNF136 ZNF140 ZNF141 ZNF143 ZNF148 ZNF157 ZNF16 ZNF17 ZNF175 ZNF180 ZNF181 ZNF182 ZNF184 ZNF189 ZNF19 ZNF197 ZNF2 ZNF200 ZNF202 ZNF212 ZNF213 ZNF214 ZNF222 ZNF223 ZNF224 ZNF225 ZNF23 ZNF24 ZNF250 ZNF26 ZNF260 ZNF263 ZNF264 ZNF267 ZNF273 ZNF274 ZNF28 ZNF280A ZNF281 ZNF282 ZNF283 ZNF3 ZNF30 ZNF300 ZNF302 ZNF304 ZNF311 ZNF317 ZNF320 ZNF322 ZNF324 ZNF329 ZNF331 ZNF335 ZNF33A ZNF33B ZNF34 ZNF341 ZNF343 ZNF35 ZNF37A ZNF382 ZNF383 ZNF384 ZNF394 ZNF398 ZNF41 ZNF415 ZNF416 ZNF417 ZNF418 ZNF419 ZNF429 ZNF430 ZNF431 ZNF432 ZNF436 ZNF439 ZNF44 ZNF441 ZNF443 ZNF444 ZNF445 ZNF449 ZNF45 ZNF454 ZNF460 ZNF467 ZNF468 ZNF479 ZNF480 ZNF483 ZNF484 ZNF485 ZNF486 ZNF492 ZNF502 ZNF506 ZNF513 ZNF519 ZNF527 ZNF529 ZNF530 ZNF534 ZNF543 ZNF547 ZNF548 ZNF549 ZNF550 ZNF554 ZNF555 ZNF563 ZNF565 ZNF566 ZNF567 ZNF569 ZNF571 ZNF574 ZNF580 ZNF582 ZNF584 ZNF585A ZNF586 ZNF587 ZNF596 ZNF597 ZNF605 ZNF610 ZNF611 ZNF613 ZNF614 ZNF619 ZNF621 ZNF626 ZNF641 ZNF660 ZNF662 ZNF667 ZNF669 ZNF671 ZNF675 ZNF680 ZNF681 ZNF682 ZNF684 ZNF691 ZNF692 ZNF701 ZNF707 ZNF708 ZNF71 ZNF711 ZNF713 ZNF730 ZNF740 ZNF749 ZNF75D ZNF76 ZNF764 ZNF765 ZNF768 ZNF77 ZNF770 ZNF774 ZNF776 ZNF778 ZNF780A ZNF782 ZNF783 ZNF784 ZNF785 ZNF786 ZNF787 ZNF789 ZNF790 ZNF792 ZNF799 ZNF805 ZNF808 ZNF816 ZNF821 ZNF823 ZNF84 ZNF85 ZNF860 ZNF875 ZNF880 ZNF891 ZNF90 ZNF93 ZSCAN1 ZSCAN22 ZSCAN30 ZSCAN31 ZSCAN4 ZSCAN5A ZZZ3
Column: 13567_2025_1632_MOESM8_ESM.xlsx-Sheet1-Prediction_of_transcription_factor_binding_sites_upstream_of_PADI2

Genes (118): ARID4A ARID4B ARID5A ARID5B BATF3 BAZ2A BAZ2B CREB3 CREB3L2 CREM CTCF DMTF1 E2F1 EBF4 EGR2 EGR3 EGR4 EHF FOS FOSB FOXD1 FOXO1 FOXO3 GRHL2 HLF HLX HSF1 ID2 IKZF2 IRF4 JUN KLF12 KLF5 KLF6 LCORL MGA MYSM1 NFE2L3 NFIA NFIL3 NFKB2 NFXL1 NR3C1 NR4A1 NR4A2 PATZ1 PBRM1 PHC2 PHC3 PKNOX2 PLAG1 PPARD PROX1 RELB RFX5 SCAND1 SHOX2 SMAD1 SNAI1 SOX10 SP3 SP4 SREBF1 SREBF2 STAT4 TCF12 TP63 USF3 ZBED5 ZBTB1 ZBTB11 ZBTB25 ZBTB37 ZBTB38 ZBTB4 ZBTB44 ZBTB6 ZFP1 ZFP3 ZKSCAN1 ZKSCAN8 ZNF114 ZNF12 ZNF132 ZNF148 ZNF184 ZNF189 ZNF197 ZNF2 ZNF214 ZNF24 ZNF248 ZNF25 ZNF283 ZNF311 ZNF331 ZNF333 ZNF35 ZNF366 ZNF397 ZNF408 ZNF436 ZNF471 ZNF496 ZNF527 ZNF565 ZNF567 ZNF568 ZNF570 ZNF572 ZNF605 ZNF644 ZNF646 ZNF652 ZNF654 ZNF770 ZNF852 ZSCAN25
Column: 13567_2025_1632_MOESM9_ESM.xlsx-Sheet1-List_of_differently_expressed_transcription_factor_in_between_MO_and_control_groups

Paper: PMC12560429
